Paper: PMC10225730 (part 2 of 2)
Source: Rummagene, which extracts columns of genes from supplementary tables. Genes are given as human symbols even where the study used another organism, and not in the table's order.

Column: Table6.XLSX-Only_Z8346PICr-Unnamed_4
Caption: Click here for additional data file
Genes (602): AKAP6, ARHGDIA, RPL11, GDI1, DNAJA2, EIF3H, IGF2BP3, CANX, POLE3, GLG1, MAPK1, EIF3B, CAV1, ST13, SEPTIN11, SLMAP, PCBD2, SOD1, HIP1, STIP1, NQO1, RRBP1, TUFM, COTL1, NUDT5, MDH2, RPL28, RPL31, HSPA5, ANXA11, CHCHD3, PHPT1, ADIRF, CNN3, MARCHF5, ACTR2, SUCLA2, ISYNA1, H3-4, DYNC1H1, DCTN2, AKR1B1, PGRMC1, DCLK1, BCAP31, EPB41L2, ACO2, COPA, PYGL, RPS2, RPL35, ERP29, PSMC2, ACOT4, PABPC1, UBE2NL, PSMA4, SYNCRIP, RTCB, DDX17, RANBP1, MATR3, HAT1, FHL1, DCN, HNRNPR, MECP2, RPL24, SMARCAD1, PSMB1, HNRNPD, TBCD, PDLIM1, MCM6, HDGFL3, DDOST, FKBP5, PPFIBP1, CSTB, EHD2, AP2B1, BGN, STAT1, FABP3, PGK1, SH3BGRL, ANXA6, RPS27A, PLS3, AKAP8L, RPL14, YWHAG, MYL12A, RPS28, NDUFAB1, RUVBL2, MDH1, TPI1, SPTBN1, RBBP7, HSP90B1, CALD1, HNRNPAB, EIF3L, RBP1, NPM1, ITIH2, TPM1, GSTA1, IRAK4, THRAP3, CISD1, HADHA, PHB1, COPG2, HDGFL2, CFL1, SERBP1, PMVK, ZSCAN4, DLD, SEPTIN7, PARP1, DARS1, H2BC3, PSIP1, APOH, ACTA1, TCP1, RPS19, ATP5IF1, H1-4, MAPRE1, RCN1, TPM3, AP2M1, CYB5B, DES, GRAP, PCNA, CRMP1, RPS20, TMED10, RRAGC, CAP1, APOC3, PRDX5, ACAT1, SRSF1, AIF1L, AP2A1, SCPEP1, RPS3A, HMGB1, FGB, FLNA, U2SURP, NFIA, PIP4K2A, SMC1A, RPS12, NUDT9, SRSF6, CALU, VAPB, CCAR1, LMNB1, LAMB1, LUM, EMD, BET1, TPM4, BZW1, ALDH1A2, USO1, TXN, LMNB2, LAMB2, ATP5PB, ECHS1, NAPA, EEF1G, MSN, CDC37, CCDC148, DCAKD, LSM7, RPLP0, GNA11, VCP, FLNB, GPS1, HNRNPK, CBX1, GOT2, ALDOA, RPS16, ATP5PO, COX4I1, PRPS2, CP, ARPC2, YBX2, CLTA, RPL13A, RPL4, MCU, RCN2, SPR, PFDN2, YWHAB, ARPC5L, SNX1, TF, HSP90AA1, CAND1, LRPAP1, ACTN4, GRHPR, GPI, FARSB, RPS6KA2, ALDH2, ENO1, ANXA1, PDIA4, HIVEP1, ACTR3B, COX5B, RAC1, SUGT1, GGH, ATP5PD, RTCA, FGG, VAMP1, RHOA, TGFBI, DYNC1I2, PSMB3, SPTAN1, GNAI3, ARPC5, SND1, H2AC6, SMC3, TUBA1B, VIM, ACTN1, ESYT1, CCT2, MTPN, PSMA6, UACA, ATP1A1, RBMX, FKBP4, FKBP10, ASB2, RAP1GDS1, COX6C, A1BG, HSPG2, SEC11A, CBX5, MYH11, BCLAF1, RPGRIP1, GNG12, RARS1, KRT8, HSPA8, ARFIP1, VAV1, PYGB, ARF4, ETFA, CLTC, TSN, SNRPA, HSPA4, ANKFY1, C3, ALDH9A1, PKM, CTTN, ANXA2, CDC42, PSAT1, CBX3, HYI, PAFAH1B1, MAP4, HSPE1, HNRNPC, HAGH, ARHGDIB, LDHB, MX1, NUMA1, PSMD12, RPL23A, ATP5F1A, RPL10, DNAJC9, RPL18, TPR, IDH3A, GC, LCP1, HSPA9, RPL12, CCT4, IQGAP1, PSMA7, PRDX2, PPP1R7, ILF3, ORM1, CRYZ, UBA52, OLFML1, CUL3, PDCD6IP, BIN2, RPL26, SFPQ, BASP1, HUWE1, YWHAH, ETFB, HIBCH, COPS4, EEF1A1, NIT2, NUCKS1, DOCK1, RTRAF, KLC1, UTRN, RAD23B, P4HA1, PPID, S100A10, DPYSL2, EIF4A3, RPS7, RBBP4, MAT2A, LIMA1, VARS1, PRPF6, PGD, UCHL1, HPX, CKAP4, HNRNPF, MCM4, ALDH3A2, SSRP1, TMPO, TAGLN, GLUD1, KIF5B, HMGB2, PARK7, SCP2, LTA4H, SNRPD2, OTUB1, IMMT, PDIA3, PRKAR2B, PPIA, RPL10A, CASQ2, STMN1, PCYOX1, PRPF8, PFDN1, SLC25A3, TRIM28, TSC22D1, RPSA, HYOU1, RCN3, ERLIN2, FCGRT, PAWR, NUP93, HP1BP3, PSMC3, TPT1, S100A12, RAB5A, LMNA, EPHX1, EEF2, YWHAZ, BLVRA, FARSA, FTH1, FSCN1, CORO1C, RPS29, SNX2, MTAP, HDGF, DDX1, COX5A, EIF3A, PGM1, MVP, GBE1, TPD52L2, RWDD1, ARL6IP1, RPL7A, VAPA, CDV3, RDX, RPL5, RPL6, RPRD1B, PLG, PDCD5, LSM14B, TMED9, HSPA2, CSRP1, COL12A1, ERH, PCBP2, HNRNPH1, TMSB4X, DSTN, S100A13, LGALS1, MYH9, PSPC1, HEXA, NUDT21, ADH5, YWHAE, NAP1L4, COL1A1, AKAP9, LAMP1, SLC25A6, PEBP1, H1-3, HSD17B12, ASAH1, ACKR3, PSME2, BANF1, LDHA, NONO, APMAP, EPRS1, ANP32A, IDH1, PRKACA, CFB, SLC22A5, UQCRB, XPO1, PSMA5, COL6A3, GDI2, LAMC1, CES3, CCT5, CCT3, CCDC6, FAS, TLN1, TRIM72, SRP54, ELOB, CTNNA1, YARS1, MANF, PPP2R1A, LAP3, HSPD1, DBI, LASP1, AIMP1, MACROH2A2, ME1, CORO1A, ARGLU1, PRTFDC1, NUDC, SET, HTATSF1, TBCA, ATIC, CCT6A, DDX39B, VAT1, SART1, SERPINC1, PSMC1, HNRNPA1L2, RPS3, OGDH, CILP, SULT2A1, RPL19, LRRC66, KTN1, PSMD11, ADD3, P4HB, NUCLEOLIN, PAICS, VCL, CAPG, CAPNS1, KPNB1, CAPN2, LMF2, MACROH2A1, LSM4, SOD2, RPL38, COL14A1, PRDX1, PLEC, CLIP1, RAB1B, PLIN3, CASP8AP2, COL1A2, FKBP3, ETF1, MARCKS, CHMP4B, ATP6V1G1, UBXN4, NASP, LONP1, KRT7, CEP131, ARPC3, HNRNPU, ESD, DDX6, SF3A1, RPL35A, CAPN1, SSB, ALDH1A1, APOA1, CALR, MYH14, TALDO1, ACTG1, DIABLO, GAS7, VPS4A, PTGES3, HNRNPM, RBM25, TMED4, PALLD, CCT7, DYNLL1, TXNDC5, S100A6, NES, HSP90AB1, EZR, DDX3Y, CIMIP4, RPS9, SNX3, SLC25A24, PSMA3, SF3B1, PCBD1, SFR1, RPN1, FMOD, AKAP12, PSMD7, AKR1A1, SHTN1, RPLP2, AP3B1, ARCN1, UGP2, CCT8, PGM2, WDR1, EPS8, ATP6V1E1, CACYBP, SERPINH1, PGAM1

Column: Table12.XLSX-ident_Domain2Protein-Gene_name
Caption: Click here for additional data file
Genes (356): SRSF7, EIF3A, TALDO1, H2BC3, H2BC11, AIMP1, COL6A3, LUM, HSPA5, FKBP5, PTGES3, CNN2, VIM, PRDX1, RAP1B, EEF1G, SRSF3, RPS2, CAND1, SLC25A5, HSD17B12, CACYBP, S100A1, SNX2, FKBP1A, ALDOC, DES, RPL23A, ALDH2, LSM4, RPL7A, ATP5F1B, ACY1, CLTC, CCT2, CALM3, VAPB, CUL3, RPS27A, ISYNA1, P4HA1, MACROH2A1, SLC25A6, RPL14, LMNB2, ALB, CAPN1, COL1A2, ZCCHC9, ILF2, EPRS1, FABP3, GC, COL12A1, ANP32B, H2AC6, PLS3, LSM7, YBX2, VAPA, CYB5A, FMOD, HBB, SUMO2, HP1BP3, SSRP1, HERC2, HNRNPH1, RCN1, ASNS, RPL6, RPL27, PSMC1, SUGT1, S100A6, AP2M1, MYL6, PSMC2, CSTB, MDH1, PGRMC2, CFL1, HNRNPA2B1, UBXN4, TMED9, ARCN1, SLC25A3, RPS11, CCT6A, RPL35A, CCT7, TAGLN, CAND2, HSPB1, TXNDC5, DHX9, RPL3, SCN2A, PRDX5, PPIB, PRDX6, H1-3, CAPNS1, PTBP1, VAT1, SRP54, COL1A1, YWHAZ, H1-0, DEK, ARF1, PABPC1, PSMC6, RAB11A, ATP1A1, HNRNPM, HSPA9, HYOU1, HSPE1, HSP90AA1, PRKAR2B, PRKCSH, FUS, ECHS1, NUCLEOLIN, RDX, PSMA5, SRI, RAC1, NASP, CBX1, CRYZ, COL14A1, EEF2, KHSRP, FLNA, H1-4, ILF3, ALDOA, YWHAH, GGH, RUVBL2, CNDP2, SH3BGRL, CAPN2, ORM1, PSMA4, FKBP3, YARS1, HMGB2, PRELP, S100A13, LMNA, MYH9, SSB, H1-10, ACTN1, HSPG2, LAMB1, ASPH, NAPA, RPS16, GSN, CCT4, MCM4, CALU, CNN3, AKR1B1, LCP1, STIP1, LMNB1, IDH1, ACAT1, PPIA, ANP32A, TXN, DCN, HNRNPDL, ALDH3A2, HMGB1, EIF4A1, MDH2, KTN1, PGD, RPL26, ITGB1, LAMC1, EFHD1, SLC25A24, HNRNPA3, HNRNPD, RBM4B, RAB7A, SRSF2, S100A10, PPP2CB, UBA1, TOMM70, CTBP1, HNRNPH3, IDH3A, STAT1, TF, HNRNPK, EIF4A2, SARNP, COPS7B, HSD17B10, RPS9, H2AC12, YWHAB, AHSG, EMD, GPS1, PSME2, SNX1, VDAC2, SNX6, PRDX2, ACTN4, TCP1, RRBP1, TUBB, P4HB, AP2A1, PSMA6, TUBB4B, TMPO, LDHB, PRKAR2A, FKBP10, DHX15, SERPINH1, GSTA4, PSMA2, PDHB, YWHAQ, EWSR1, RBP1, AHCY, EZR, PSMD13, EEF1B2, ERP29, PHB1, RPS4X, RPS28, ATP2B1, ETFB, UTRN, COPE, RAN, ARHGDIB, CCT8, VDAC3, CBX5, KLC1, PARP2, NSD1, ARHGDIA, GMFB, TPI1, SAR1A, STOML2, SERPINC1, TKTL1, VDAC1, HADHA, IGF2BP3, RAD23B, AKR1A1, IARS2, NEDD8, GAPDH, SFPQ, PDIA4, EIF4A3, PSMD12, GRHPR, HSPA2, PARK7, YWHAG, PDIA3, TMED7, RPS19, DYNC1H1, FKBP4, EIF5A, DSTN, MATR3, PSMA1, HNRNPAB, SRSF1, UBE2I, LDHA, EEF1A1, RPS12, CDC42, ELOB, SLC25A4, PARP1, HSPA4, ADH5, EIF3E, CCT5, MAPRE1, HSPA1B, HADH, PSMB7, IQGAP1, HNRNPA1L2, SMARCC2, RARS1, PSMC3, PSPC1, FIS1, HSP90B1, HDGFL2, PSMD11, LAMB2, RAB1B, PSME1, COL6A2, ALDH7A1, PHB2, ADI1, AP2B1, HSPA8, TUFM, HSP90AB1, PLEC, TMED10, CHD4, PSMA3, COTL1, UBE2V2, HACD3, GSTP1, PGRMC1, MYH11, HADHB, NUDC, NONO, PPID, ERLIN2, PCBP1, RBMX, QKI, PPP5C, ST13, DDX1, ALDH9A1, PCBP2, HNRNPU, PRDX3, FUBP1

Column: Table9.XLSX-ident_list-Gene_name
Caption: Click here for additional data file
Genes (569): ACAT1, H1-10, ATP5PB, LSM14B, NAPA, DBI, FUS, PSMD11, ARHGDIA, NAP1L1, RPL10, ATP5F1C, COTL1, GMFB, TXNDC5, EEF1B2, P4HB, TGFBI, SRSF1, UBA1, HACD3, ETFB, ESYT1, CALM3, PGRMC1, FKBP10, SERBP1, RBP1, CNN2, YWHAH, RPS28, COL6A3, VDAC1, PDCD4, KLC1, IQGAP1, RPS14, REEP5, ST13, RPL9, PPP2R1A, ADH5, CTNNA1, HSPA1B, C1QBP, PRELP, NME2, FBLN1, PSMA5, STAT1, RBMX, AIMP1, CAP1, TPI1, PSMA6, AHSG, PCNA, DCTN2, RPS5, PSMA1, RPS15, TPR, ATP1A1, ATP2B1, CCT2, VAPB, HSPA2, YARS1, AP2A1, MTPN, PPP1R7, RRBP1, EEF1D, RPL5, YWHAG, RPL35, ALDH7A1, RPS3A, MLEC, ALDOA, MTAP, SMS, ARPC3, EFHD1, H1-3, MVP, DEK, PYGL, ALDH2, GRHPR, CCDC6, BANF1, RNH1, TKTL1, PSMA3, ACTR2, COPA, CISD1, ATOX1, LTA4H, PSME1, RPL27A, PGLS, CDC42, RPS17, RBM4B, HNRNPAB, API5, REXO2, FABP3, AP2B1, HNRNPM, ANP32B, HSPA9, HSPA8, NDUFA5, ATP5F1A, RPL23, PHB2, PCMT1, NEDD8, RPL6, CLTA, PHB1, CTTN, TMPO, ERLIN2, RPS3, APOA4, MYLK, PAFAH1B1, SBDS, LRPAP1, ATP5MF, GAPDH, PSMB7, PSMC3, GDI2, RPL38, HNRNPH3, LASP1, SMARCC2, RPL13A, RPLP2, LAMB2, SRSF2, ARHGDIB, PSMC1, SLC25A24, ACTN1, RAB11A, S100A1, RPS10, CHD4, HNRNPA2B1, NSD1, ANXA11, HSPB1, NDUFAB1, CTNND1, CCT6A, TPM4, CRYZ, SET, UBXN4, ILF2, HNRNPD, ATP6V1E1, FRMPD4, PSMD7, FKBP5, EIF4A3, CHCHD3, STMN2, S100A13, STMN1, SCARB2, ATP5PD, NAP1L4, TGM2, RDX, GC, HMGB1, SCN2A, HP, PARP1, PCBP1, MACROH2A1, MDH2, CORO1C, MDH1, MCM4, LAP3, VDAC3, MANF, H1-4, ESD, CBX1, RPSA, PDIA3, EPHX1, GPS1, CBX5, KRT7, GGH, RANBP1, ALDOC, COPE, PSMD12, EEF2, S100A6, RCN1, RPL27, FKBP1A, PDCD6IP, FIS1, DIABLO, COL12A1, RPS11, SH3BGRL, FLNA, RPS25, UBE2V2, COPS7B, COX6B1, HNRNPU, HADHA, RPL10A, TMED10, SRI, H2AC6, CCT7, CUL3, LMNB1, ATP5PO, PTGES3, NASP, PSME2, PYGB, OTUB1, HNRNPA1L2, RAB7A, TAGLN, ANXA6, ALDH9A1, CNN3, COL14A1, PRDX1, SERPINC1, NUCLEOLIN, SLC25A6, PGD, PRDX5, HNRNPA3, PLEC, HNRNPH1, PSMC6, SUGT1, LDHA, EIF4A1, ENO1, HADH, MIF, RTRAF, HUWE1, RPL26, DCN, STIP1, QKI, YBX2, LMNB2, ASAH1, PEBP1, LSM7, ANP32A, MAP4, HNRNPK, H2BC3, SRSF7, RPS4X, ERH, RPL3, CAND1, RARS1, ENY2, HDGFL2, BUB3, CAND2, BCAP31, ANXA2, HSP90B1, PSMA2, HNRNPDL, AKR1A1, GLO1, CCT4, PPP2CB, YWHAQ, RPL17-C18orf32, HSPA5, P4HA1, ERP29, COX6C, EIF3E, AKR1B1, EMILIN1, MECP2, GLG1, RTCB, ZCCHC9, H2BC11, CDC37, KTN1, FHL1, GSTP1, PABPC1, S100A10, GSN, SLC25A3, NPM1, SON, ASNS, PRKAR2B, EZR, CAPN2, CNDP2, NAXE, KPNB1, CYB5R3, SSRP1, SELENBP1, YWHAB, SOD1, RPL22, UBE2I, HSPA4, ILF3, EWSR1, EPRS1, ELOB, DYNC1H1, LAMC1, FUBP1, GNG12, KHSRP, PDCD5, PARK7, IDH1, CCT8, FARSB, ECHS1, PPFIBP1, RPL23A, HSPE1, HP1BP3, TUBB4B, VAPA, RPN2, RAD23B, RAC1, LGALS1, CTBP1, APOC3, AP2M1, ACO2, ATP5F1B, ATP5ME, CD34, EIF4A2, TF, KRT14, PDHB, EIF5A, PSMD13, PKM, ORM1, UQCRB, EIF3J, TMED7, FGB, EEF1G, COX5B, FBL, DPYSL2, PARP2, RPS21, CSTB, TBCA, PFDN2, FOLR2, CKAP4, PCBP2, HSD17B12, MYH11, CACYBP, CSRP1, LCP1, SNRPD2, ACTN4, MARCKS, NONO, COL1A1, SNX1, PMVK, OGN, ARF1, STT3A, AHCY, RUVBL2, GOT2, NES, PLG, ELOC, RPN1, COL6A2, ARPC4, EEF1A1, FKBP4, TUBB, RPL35A, SSB, HSP90AB1, LMNA, SFPQ, CAPNS1, ACY1, CDK5, RAN, UCHL1, HBB, LUM, DSTN, PADI6, CFL1, RPS2, DLG5, RPS9, SMC3, FGG, ARFIP1, RPL19, GANAB, DES, IGF2BP3, ALDH3A2, SLC25A4, HSP90AA1, CTSB, ASPH, SAR1A, HSD17B10, RPS20, NQO1, VAT1, CCT5, ISYNA1, FMOD, IARS2, VPS35, PRKCSH, RPS27A, ADI1, PPT1, CTSD, MYH9, IMPA1, TMED9, RPS16, COL1A2, CORO1A, NAXD, DAG1, TOMM70, SRP54, PPID, WDR1, PGAM1, HSPG2, CLTC, DHX9, ANXA5, RPS19, RPL24, PDIA4, PPIB, EIF3A, UTRN, PTBP1, HMGB2, SLC25A5, CYB5A, VDAC2, RAB1B, RPL4, EMD, ARPC5, H2AC12, PIP4K2A, SEC61A1, SUMO2, DLD, PPP5C, PRDX2, ARCN1, SRSF3, ATIC, HPX, GPI, MYL6, SOD2, DNAJA1, RPL31, MAPRE1, ITGB1, PRDX6, PPIA, UGP2, CP, LAMB1, PSPC1, RPL11, TXN, SERPINH1, ARPC2, RAP1GDS1, RPL7A, LDHB, HERC2, RAP1B, MATR3, DYNLL1, PFDN1, SARNP, PAICS, VIM, YWHAZ, XPO1, LSM4, IFI30, SNX2, LMCD1, HADHB, RACK1, DDX1, RPS12, CALD1, ALB, PSAT1, PSMA4, IDH3A, SNX3, TSN, CS, CAPN1, H1-0, RPL12, TALDO1, STOML2, PLS3, PFN1, TUFM, GDI1, PSMC2, DHX15, PRDX3, GSTA4, TCP1, RPL14, CALU

Column: Table3.XLSX-Annotation_Combine-Gene_name
Caption: Click here for additional data file
Genes (821): CANX, PIP4K2A, RPS6KA2, FGG, SOD2, PDAP1, CHD4, PHPT1, DDX3Y, TSC22D1, RAB5A, VPS35, CACYBP, LAMC1, RHOA, DHX9, GAPDH, RAB11A, SPTBN1, ADD3, COL6A2, PSMC1, ARPC4, RPL22, HNRNPA2B1, FLNA, HSPA2, BUB3, H2AC6, RPRD1B, PRDX1, PGD, HBB, BET1, HMGB1, PDIA4, RPL38, SLC25A6, LTA4H, NIT2, DNAJC8, RPS17, ALB, LCP1, MFAP4, EEF1D, DHX15, HNRNPK, KHSRP, ARL6IP1, RPL3, CORO1A, SEC61A1, SNRPD2, ETFB, EPS8, HDGFL3, ADIRF, CCT2, CES3, PADI6, AKR1B1, ERP29, LSM4, YARS1, ASB2, RPL14, CAPN1, LSM14B, SF3B1, IFI30, PPP5C, SF3A1, PGK1, PLEC, PAFAH1B1, PYGB, CPLANE1, EIF3E, ECHS1, A1BG, AIF1L, AIMP1, PSMA1, MX1, GOT2, BLVRA, PHB1, UBE2NL, HYOU1, CD47, PAWR, APMAP, PDHB, CDC37, RPS16, DLG5, EZR, SUGT1, GAS7, HNRNPM, PDCD5, RPS25, HP, DDX1, RPS9, VDAC3, RPN1, CYB5B, EFHD1, RTRAF, DSTN, RPL27, S100A10, TRIM28, CCT8, TF, CNN3, ACY1, PLIN3, COX5B, RPL31, ATP6V1E1, ALDOA, PSPC1, SYNCRIP, ACTA1, RPL6, CCDC148, FARSA, SRSF2, DEK, ACTN4, RPL10, HSP90AA1, RPS11, AP2A1, ESYT1, GC, RPL18, IGF2BP3, LRPAP1, DCAKD, HNRNPA1L2, ASAH1, UBE2V2, LMNB1, PLS3, GLG1, GBE1, RCN1, ATP5IF1, CALR, CUL3, HNRNPH3, LONP1, SRSF6, VDAC1, COPG2, ISYNA1, PMVK, RPGRIP1, GNAI3, NUCKS1, H1-4, HSPA9, IDH3A, CLTC, MVP, MDH1, STIP1, LMNA, SLC25A3, EHD2, RPS4X, STMN2, PSIP1, EIF5A, PSMD11, IMPA1, MCM6, PRKACA, MAPRE1, ATP6V1G1, SHTN1, DDOST, NDUFA5, COPS4, FTH1, CLTA, NSD1, RCN3, YBX2, TGFBI, ACTR2, TSN, TPR, MAT2A, ME1, PCYOX1, UBA1, TAGLN, NUCLEOLIN, MCU, KPNB1, SLC22A5, RACK1, HMGB2, VIM, MCM4, CCT6A, EIF4A2, CP, SULT2A1, TPT1, PGRMC1, BIN2, CYFIP2, SFPQ, RPS19, DAG1, RPL5, CAP1, H2BC11, ACTR3B, PSMA3, SRSF3, LAMB1, GSN, GLO1, DPYSL2, SPR, PGAM1, RPL7A, MYL6, OGN, HSP90AB1, PDIA3, IQGAP1, RPS12, DCLK1, HNRNPC, CTBP1, PCBD2, EMD, PSMA5, ARF4, PRPF8, STT3A, BCLAF1, YWHAG, DIABLO, RTCB, PSMC3, CCT7, NQO1, ANP32B, DNAJA1, ORM1, SRSF7, PCBP1, LASP1, DOCK1, SCN2A, ZCCHC9, RPL9, ALDH2, RAD23B, FHL1, DDAH2, CAVIN1, ALDOC, HNRNPDL, AKAP12, RPL26, COL12A1, HIVEP1, ERH, ERLIN2, UACA, PARP2, CHMP4B, BGN, PALLD, PSMA2, MIF, CAPN2, DDX39B, VAMP1, CNN2, RPL11, LUM, OTUB1, MYL12A, PRPS2, RPL13A, RPS2, DARS1, ALDH9A1, FUS, RAP1GDS1, CYB5R3, GNA11, ATP5F1A, TLN1, CALU, PRDX6, ATP1A1, LAP3, NES, ANXA11, ATP5ME, COX6B1, ARFIP1, VDAC2, TPM1, PRDX5, RPS3, TPD52, RPL35, KTN1, C3, ACO2, RPS14, ITIH2, DCTN1, PPID, SCP2, SNX6, CBX5, RWDD1, PSMB7, RPS27A, H1-0, RUVBL2, HERC2, BASP1, MACROH2A2, FGB, PGLS, SET, GDI2, HEXA, PAICS, LMCD1, CAPNS1, PGM1, MLEC, RPS28, RPS7, HSPA12B, POLE3, TUBB, ALDH1A1, PRDX2, RPL23A, VAPB, MYH14, FBL, PSMD12, RPS20, CLIP1, PCBP2, CCT5, HSPD1, ILF2, ARPC3, PARP1, VAV1, MYH9, ATP5PO, HP1BP3, CFB, BCAP31, HSPA4, GDI1, RAN, ATP5F1C, ANXA6, PSME1, MACROH2A1, CALD1, RBP1, ATP5F1B, SLC25A24, HNRNPF, PTGES3, CAPG, PRKAR2A, SARNP, SUMO2, H1-3, MSN, CBX1, LDHB, GPI, RPL28, PSMA4, DNAJC9, EWSR1, RARS1, FUBP1, IDH1, SCPEP1, PSMD7, ASNS, PSMC6, SLC25A5, COPS7B, PSAT1, PRDX3, CS, RPLP0, CEP131, COL14A1, RRAGC, SEPTIN11, SLMAP, SH3BGRL, MAPK1, ADH5, RPS15, NACA, RBBP4, NAP1L1, LMNB2, SEPTIN7, ELOB, DLD, RPL7, PDCD6IP, PARK7, TPM4, GRAP, NAXE, SERBP1, SMARCC2, ANP32A, VCL, KRT14, VAPA, FKBP3, DDX6, CDC42, APOC3, PSMA6, ARGLU1, ALDH3A2, SRP54, RPS3A, CD34, FKBP4, FKBP1A, NUDC, XPO1, RRBP1, DES, GNG12, PFDN1, RPL23, AP3B1, UQCRB, ARCN1, GSTA4, PSMC2, CCAR1, LSM7, EIF4A1, CCT3, AP2B1, NAP1L4, RPS29, PHB2, PDCD4, HSPA5, EIF3H, RPS10, PPIA, RDX, TKTL1, PEBP1, SOD1, RAC1, RCN2, ATP5PD, PPFIBP1, VAT1, AP2M1, RPL19, HYI, CTNND1, COTL1, FIS1, SNX2, HADHA, UGP2, EIF4A3, CCDC60, YWHAZ, MYLK, UBXN4, SERPINC1, ADI1, ATIC, SRSF1, SMS, VARS1, EIF3J, HSPE1, IARS2, TMED10, MANF, HNRNPR, DYNC1H1, API5, LAMB2, MARCHF5, OGDH, LZTFL1, CSTB, GLUD1, AHCY, SFR1, PFDN2, FKBP10, SRI, ACAT1, APOA1, RPL10A, EEF2, CRMP1, FKBP5, SART1, DYNLL1, TCP1, HSPB1, HSPA8, H2BC3, ANXA5, NASP, H3-4, CORO1C, TBCD, PRTFDC1, PCMT1, CAND2, CNDP2, TPD52L2, TMPO, RPSA, KIF5B, CBX3, YWHAH, PRKAR2B, MTAP, SUCLA2, COX4I1, RPL24, TPM3, HIBCH, USO1, RPS5, CYB5A, ACTN1, AKAP9, MAP4, STAT1, TXNDC5, CDK5, ARPC2, GSTA1, ARF1, UCHL1, PSMD13, EPB41L2, RPS21, HNRNPH1, CISD1, HADH, TMED7, BANF1, FRMPD4, EEF1B2, DNAJA2, KRT7, PPP2R1A, RPL17-C18orf32, PTBP1, MTPN, FABP3, HSD17B10, REXO2, BZW1, PGM2, CCT4, EMILIN1, GRHPR, PLG, ANKFY1, EPHX1, GPS1, HIP1, ATOX1, ASPH, RPL35A, TUFM, CCDC6, HAGH, S100A12, CRYZ, LRRC66, AKR1A1, SSB, DBI, ATP2B1, FBLN1, EIF3L, ANXA2, COPA, U2SURP, NUDT21, PPP2CB, ACTG1, NAPA, CTSD, COPE, TRIM72, KLC1, RBBP7, LMF2, SBDS, PPT1, CKAP4, COX6C, CHCHD3, ATP5MF, SAR1A, THRAP3, PSME2, WDR1, P4HB, PABPC1, HSP90B1, NUP93, MATR3, CSRP1, PPP1R7, SMC3, COL1A2, ALDH1A2, FCGRT, SNX3, PSMB3, CTNNA1, ST13, CAND1, LAMP1, STOML2, FLNB, DCTN2, SEC11A, PCBD1, SNRPA, FARSB, NUDT9, GGH, EPRS1, HSD17B12, YWHAQ, FAS, HPX, SERPINH1, YWHAE, ATP5PB, PYGL, VCP, ZSCAN4, RNH1, SEPTIN10, SSRP1, RPLP2, DCN, HADHB, NUDT5, H2AC12, SLC25A4, HSPA1B, ARHGDIB, GSTP1, LIMA1, RPL12, DYNC1I2, MYH11, PKM, APOA4, ELOC, HNRNPU, SPTAN1, NUMA1, PRELP, ANXA1, TBCA, REEP5, RBMX, GANAB, ESD, S100A1, PSMB1, NEDD8, RPN2, RTCA, TUBB4B, EEF1G, MDH2, HNRNPD, HNRNPA3, QKI, PCNA, TGM2, TUBA1B, HNRNPAB, OLFML1, CTSB, ALDH7A1, NPM1, CFL1, CILP, AKAP6, ITGB1, SNX1, LDHA, SMARCAD1, CIMIP4, UTRN, TPI1, ARPC5, DDX17, RPL4, S100A6, ILF3, ACOT4, CASQ2, SON, SMC1A, CDV3, PSMA7, UBE2I, CTTN, HDGFL2, PFN1, FSCN1, PGRMC2, HAT1, GMFB, RBM4B, NAXD, YWHAB, FOLR2, NFIA, RAB7A, ARHGDIA, ENO1, RAB1B, SELENBP1, ETFA, MECP2, TMED4, TMED9, IRAK4, ARPC5L, S100A13, AHSG, TOMM70, TMSB4X, LGALS1, PDLIM1, RPL27A, NONO, EIF3B, COL6A3, HACD3, IMMT, COX5A, HDGF, NDUFAB1, AKAP8L, ACKR3, UBA52, TALDO1, HSPG2, APOH, RBM25, PRPF6, SCARB2, COL1A1, ETF1, PRKCSH, H1-10, FMOD, HTATSF1, NME2, MARCKS, CASP8AP2, SEPTIN9, SND1, PLPP1, PPIB, VPS4A, CAV1, TXN, C1QBP, ENY2, EIF3A, STMN1, RANBP1, P4HA1, KRT8, EEF1A1, RAP1B, CALM3, HUWE1

Column: Table8.XLSX-ident_list-Gene_name
Caption: Click here for additional data file
Genes (556): HNRNPH1, XPO1, CCT4, HDGFL2, SLC25A4, CDC42, LUM, EIF4A2, RPSA, DEK, UBE2V2, PCBP2, SUGT1, SARNP, RPS15, CORO1C, ATIC, ARPC5, CTNND1, FMOD, HNRNPM, CYB5R3, FGB, MAP4, SNRPD2, BANF1, PSMC6, RPS2, H2AC6, PCBP1, RPL7, STT3A, NEDD8, ILF2, HSPA12B, SCARB2, CNN3, YWHAG, UGP2, CCT5, SBDS, PSMA4, RPL28, SRSF3, KPNB1, TALDO1, PSMB7, PEBP1, EWSR1, NASP, TPD52, STIP1, SOD2, TPM1, MTPN, COL1A1, ATP1A1, RPS27A, ITGB1, GDI1, CAPN2, CCT8, TCP1, NME2, NDUFAB1, FKBP4, RPLP2, ASNS, MLEC, MANF, YBX2, ARPC2, SERPINH1, UBA1, RPL6, SAR1A, ECHS1, MYH9, LAMC1, EZR, PPT1, ACTN1, CCT6A, ATP5PO, SNX2, CCT2, IDH3A, CALM3, ENO1, GAPDH, ALDH3A2, MTAP, RNH1, CISD1, ACY1, MIF, RUVBL2, HSPA2, GANAB, TPD52L2, RRBP1, CUL3, RPL38, SELENBP1, DES, BCAP31, PPID, HNRNPH3, RPL9, COL12A1, PDIA3, ALDOA, NAXE, ESD, CTBP1, SSB, UQCRB, EEF1G, PRKAR2A, TPM3, GDI2, PPIA, RPN1, VAPB, HNRNPD, PSMC1, HADHA, RPS21, UTRN, RBP1, ALDH7A1, LAMB2, ENY2, EEF1D, ATP5F1B, HYOU1, VPS35, RPS19, CTSD, REXO2, DNAJC8, RBM4B, PSMA2, PSMA5, CAND1, ATP5F1A, ANP32A, LDHB, HSP90B1, PAICS, SRP54, DDX1, SERBP1, GNG12, COL1A2, FGG, REEP5, HNRNPAB, API5, H1-4, ATP5F1C, LMNB2, PDAP1, PRDX5, CRYZ, DLD, LGALS1, PCNA, AKR1B1, PRELP, RAB11A, GSTA4, PIP4K2A, VDAC2, NAP1L1, P4HA1, HSPA8, UBE2I, EIF4A3, YARS1, COX6B1, HNRNPDL, SRSF1, LASP1, HADHB, RPL27A, FKBP5, PSMA6, FKBP10, IARS2, CNN2, RCN1, MCM4, HMGB2, RARS1, ACO2, HPX, RACK1, CTSB, ARHGDIA, ELOC, H1-10, COPS7B, PARP1, HSPB1, RAD23B, RPL22, CSRP1, PFN1, ANP32B, PLEC, DYNC1H1, HSD17B12, ALDH2, EIF3A, KRT14, LAMB1, PDCD6IP, PGRMC1, RPS16, ERLIN2, PKM, CAPN1, PSMD12, CYFIP2, DBI, VDAC3, RPS12, CDC37, KLC1, CS, C1QBP, RPL11, PARP2, SRSF7, CNDP2, PRDX3, HSPA9, FBL, RPL17-C18orf32, DCN, H1-0, GLG1, FLNA, RPL13A, FUS, SFPQ, RPS3A, HP1BP3, H2BC11, HMGB1, ESYT1, NUDC, TMED9, RPS25, LSM4, GGH, HERC2, PSPC1, CAPNS1, DSTN, NAPA, PRDX6, CACYBP, LMNA, RPL31, ATOX1, CHCHD3, EEF1A1, PLG, RAB7A, SLC25A3, PPP5C, TAGLN, SNX1, COL6A2, EEF1B2, HSP90AB1, EPRS1, RPS5, CTTN, DAG1, VIM, HNRNPA3, OGN, AIMP1, HACD3, ZCCHC9, CHD4, TXN, LCP1, VAT1, ARF1, CALU, KRT7, PSME2, SRI, RAP1GDS1, PPIB, RTCB, DHX15, PTBP1, PSAT1, ACAT1, DCTN1, CAND2, PSMC3, PARK7, LSM14B, PABPC1, EPHX1, RPL12, IMMT, RPS11, DLG5, ARPC4, GPS1, ANXA2, PYGL, GLO1, CLTC, PSMD7, UCHL1, MYL6, PRDX2, PGLS, RAN, PDCD4, SMS, GPI, HP, IFI30, PFDN1, CDK5, HSP90AA1, TBCA, SET, CBX1, H2AC12, CBX5, SUMO2, RAC1, GSTP1, STOML2, PSMA1, MECP2, ATP6V1E1, CTNNA1, MYH11, RDX, QKI, SH3BGRL, TSN, NAP1L4, RPL23, PSMD11, SLC25A5, LMCD1, PGAM1, RPL3, FKBP1A, ACTR2, DPYSL2, ISYNA1, ATP5PB, COL14A1, MYLK, TMED7, RPS4X, HUWE1, RPL19, VDAC1, ST13, ADI1, AHCY, DNAJA1, ATP2B1, HSPA4, SEC61A1, RPS14, ALDOC, NONO, FHL1, CORO1A, PDCD5, PYGB, EIF3J, PGRMC2, GOT2, LSM7, YWHAH, GMFB, RPL4, PCMT1, MDH1, CCT7, EFHD1, OLFML1, CCDC6, SRSF2, COPE, AP2B1, LRPAP1, HSPG2, RTRAF, FRMPD4, UBXN4, PSMA3, ERH, KHSRP, ANXA11, PGD, TPM4, ASPH, ATP5MF, OTUB1, PLPP1, PDHB, ANXA6, DCTN2, PHB1, RPN2, NSD1, H2BC3, PTGES3, PPFIBP1, PRDX1, FIS1, FKBP3, CYB5A, DHX9, FUBP1, RPS3, PPP2R1A, ARFIP1, TOMM70, ARPC3, TKTL1, HNRNPA1L2, VAPA, COX5B, COL6A3, COTL1, CLTA, IDH1, GRHPR, ARCN1, AP2A1, FBLN1, RPL5, ACTN4, RANBP1, DYNLL1, HNRNPA2B1, PSIP1, CP, EIF3E, HNRNPK, CFL1, ALDH9A1, HSPE1, RPL26, WDR1, ETFB, HSD17B10, RBMX, PPP2CB, MFAP4, TXNDC5, SERPINC1, SOD1, SNX3, NAXD, RPS17, ILF3, PAFAH1B1, YWHAQ, RPL10, PPP1R7, FABP3, ARHGDIB, AP2M1, STAT1, AKR1A1, IMPA1, RPS10, IGF2BP3, P4HB, TPI1, HSPA1B, RPL24, SCN2A, ADH5, FARSB, LAP3, EIF5A, LTA4H, COPA, PSMD13, RAP1B, RPL23A, TUBB4B, TPR, NUCLEOLIN, LDHA, PRKCSH, NACA, HSPA5, MACROH2A1, RPL14, PSMC2, EIF4A1, PDIA4, LMNB1, SMC3, PSME1, ELOB, IQGAP1, SLC25A24, TUFM, RPL10A, CAP1, SLC25A6, SNX6, RPL35, PRKAR2B, ANXA5, RPS9, ATP5ME, NDUFA5, RPS20, RPL7A, ATP5PD, YWHAB, SMARCC2, RAB1B, MAPRE1, TMED10, BUB3, RPL35A, TGFBI, YWHAZ, EEF2, PFDN2, SSRP1, GSN, MDH2, HADH, RPL27, H1-3, RPS28, PHB2, HBB, PLS3, HNRNPU, TUBB

Column: Table11.XLSX-ident_Pathway2Protein-Gene_name
Caption: Click here for additional data file
Genes (309): HSPB1, PSMA3, DBI, GSTA4, ADH5, NDUFA5, TXNDC5, CP, AP2B1, NACA, RPS15, ATOX1, BCAP31, HERC2, FUS, EPHX1, RAB11A, LDHB, LSM4, PARP2, HNRNPA1L2, ATP5PB, H2BC11, VIM, PDIA4, GSTP1, ASAH1, SRSF2, RPL6, LMNB1, UQCRB, DCN, SRP54, ACTR2, PLPP1, MYL6, IDH1, TPI1, RPL35, RPS25, AKR1B1, RPS21, ACAT1, SLC25A5, DYNC1H1, RPL5, PPP5C, COL1A1, GANAB, GNG12, KPNB1, EEF2, MYH11, STIP1, DNAJA1, IFI30, LUM, VDAC1, ARHGDIB, FMOD, ELOB, PKM, GPI, TKTL1, IARS2, AHCY, RPN2, CTBP1, RRBP1, ATP5PO, HADHA, HSD17B10, RPL27, FABP3, SUMO2, RPL13A, PSMA5, COL1A2, YARS1, LAMB1, EZR, YWHAG, DYNLL1, KLC1, PSMA2, HADH, PPT1, H2AC6, CACYBP, RPL9, PPIA, PSMC3, MIF, TPM4, DCTN2, ARPC2, FKBP5, SCN2A, C1QBP, MDH2, MDH1, HACD3, RPS4X, RPS5, RPL11, IDH3A, RPL23, RPL10A, CCDC6, YWHAQ, YWHAB, PARP1, IMPA1, PRDX5, NDUFAB1, RPL24, P4HB, FKBP4, COL12A1, TXN, RPS3, UGP2, PYGL, COL14A1, CFL1, RPL19, RPS17, EPRS1, DAG1, PSMA6, UCHL1, ADI1, HYOU1, MTAP, LTA4H, TUBB4B, GAPDH, EIF3E, CNDP2, SBDS, RPL7, RPL23A, ASNS, MYLK, RPL17-C18orf32, PTGES3, PSMC6, RAC1, RPS28, BUB3, SAR1A, CLTC, RPS20, TALDO1, HNRNPA3, COX6C, STMN1, ACO2, RPL7A, RPS10, AP2A1, VAPB, RPL12, RAN, SNX1, HMGB1, PFN1, SLC25A6, HSPA4, HNRNPK, LAMC1, FIS1, HSPA8, APOA4, XPO1, AKR1A1, RPL28, RPL4, PMVK, RPL3, ARPC4, PPP2R1A, SCARB2, PRKAR2A, NAPA, COL6A2, FOLR2, UBE2I, FGG, PARK7, NQO1, COX5B, ARPC5, ERP29, RACK1, ATP5F1C, ACTN4, PAFAH1B1, RPS9, FLNA, HSP90B1, RPS11, UBA1, TUBB, TPR, NME2, RPS12, TF, PDIA3, DLD, ALDH3A2, HADHB, H2AC12, RPL38, CDC42, ARF1, SRSF3, LSM7, CKAP4, HBB, YWHAZ, PSMA4, SSB, PYGB, PSMD11, SMS, PRKCSH, RARS1, PPID, VDAC3, HNRNPM, EEF1G, PCBP1, TPM3, PSMC1, RPL35A, HSPA1B, ITGB1, ATP5PD, CAPN1, HSP90AB1, IQGAP1, ATP5MF, LDHA, ALB, VDAC2, SMC3, RPS27A, P4HA1, CAPN2, PSAT1, SRSF1, EIF4A1, PSMD13, MCM4, ARHGDIA, SUGT1, SNX3, LRPAP1, PRKAR2B, PAICS, H2BC3, ATP5ME, PCNA, FHL1, TGM2, PSME2, LAP3, ALDOC, SERPINC1, RPS19, PCBP2, RPS2, ECHS1, ENO1, PRDX1, MARCKS, PGD, RPLP2, EMD, CALM3, PSME1, SOD1, PSMD12, KRT14, RPL14, YWHAH, CTSB, RPL22, PDHB, RPL26, RPS3A, DIABLO, HSP90AA1, PSMB7, EIF4A3, CDK5, FBL, PSMA1, GLO1, PGAM1, ACTN1, RDX, CTNND1, APOC3, HSPA2, ELOC, MYH9, RAD23B
